Source: Rummagene, which extracts columns of genes from supplementary tables. Genes are given as human symbols even where the study used another organism, and not in the table's order.

Genes (6): ABCA3 ABCB1 ABCC1 ABCG2 GAPDH PTEN
Column: or-41-03-1678.nxml--Gene_name
Caption: Institute of Biotechnology, Shanghai, China. Primer sequences for specific gene amplification are listed in **Table I**  List of primer sequencesABCG2ABCA3ABCB1ABCC1PTENGAPDH

Paper: PMC6365707
